Paper: PMC11070432
Gene lists read by software from the paper's tables and supplementary files (Rummagene). Names were converted to human gene symbols, whatever the organism studied; row order is not kept.

Column: 41598_2024_Article_59960.nxml-Table_4-ID
Genes (10): ATP5PF, F10, F11, F12, F2, F3, F5, F7, F8, F9

Column: 41598_2024_Article_59960.nxml-Table_5-ID
Genes (9): ATP5PF, F10, F11, F2, F3, F5, F7, F8, F9
